Source: Rummagene, which extracts columns of genes from supplementary tables. Genes are given as human symbols even where the study used another organism, and not in the table's order.

Genes (5): C3, C4A, C5, C6, C2
Column: sensors-23-01953.nxml--Discriminator
Caption: reached the best performance. The network architecture of the DCGAN model is shown in **Table 1**  The network framework of the EDCGANC1C2C3C4C5C6

Paper: PMC9966273
